Gene lists read by software from the paper's tables and supplementary files (Rummagene). Names were converted to human gene symbols, whatever the organism studied; row order is not kept.

Genes (287): ABCA13, ABCC1, ABCC4, ABCC5, ABCG2, ABI3BP, ACTL7B, ACTN1, ADCY9, ADGRE2, ADGRE3, ALDH1A2, ALDOB, ALS2CL, ANXA6, ARHGAP10, ARHGEF10L, ARHGEF28, ARHGEF6, ARSB, ATL3, ATP10B, ATP1A1, ATP5PD, ATP6V1G1, ATXN7, BTN1A1, C16orf96, C4BPA, C6, C6orf132, CAPN13, CC2D1B, CCNL1, CD81, CDK6, CDKN3, CIITA, CLEC1B, CNST, COBL, COL1A1, COL6A6, COQ8B, CPM, CRACD, CRYM, CS, CSF1R, CSF2RA, CUBN, CUX1, CYP2C18, CYP2J2, CYP3A4, CYP4F3, DENND3, DENND5B, DGKB, DGKG, DIAPH3, DIS3L2, DLGAP4, DNAJB6, DNASE1L3, DNMT3A, DTNA, DYNC1H1, DYNC2H1, EDEM1, EGF, EHD1, EHHADH, EIF2AK4, ENPP3, EPB41, EPB41L4B, EPB41L5, ERN2, ERVV-2, EXOC3, FBN3, FFAR2, FGD3, FGFR2, FHIP1A, FHOD1, FLI1, FNBP4, FOSL2, FOXP1, FYB2, GALNT6, GON4L, GORAB, GRAMD1B, GRHPR, GSTP1, GUCY2C, HACD1, HEBP1, HEG1, HHIP, HK1, HLA-A, HMGB2, HMGB3, HSPG2, HYCC2, ID3, IDH3B, IPCEF1, IQGAP2, IRAK2, ITGA6, ITGAE, KBTBD8, KCNAB2, KDM2B, KDM5A, KDM6B, KIAA0586, KLF5, KLHL5, LIMA1, LMBR1, LNX1, LONP2, LRP2, LY75-CD302, MALRD1, MAML2, MAP2K5, MARVELD2, MBD5, MCTP2, MEAF6, MEGF11, MFF, MGST2, MNMIP1, MOXD1, MRC1, MROH1, MTMR9, MTUS1, MUC2, MXI1, MYH11, MYH14, MYL12B, MYO1A, MYO5B, NBEAL2, NGEF, NLK, NLRC5, NLRP1, NRG1, OBSCN, PAK6, PARD3, PARP4, PATJ, PCDHGA5, PCSK6, PDE1C, PDE4D, PDE4DIP, PDGFRA, PHF21A, PHLDB1, PIK3R4, PIP5K1B, PLCB2, PLEKHA5, PNISR, POC1B, POLR1D, PPARA, PPP2R3A, PRAG1, PRDM2, PRKACB, PRKCH, PRKD1, PROS1, PRSS1, PRSS3, PRTG, PTK2, PTMS, PTPRC, PTPRF, PTPRM, PTPRR, PTPRS, R3HDM2, RABGAP1L, RASAL3, RASEF, RERE, RFTN2, RGS3, ROBO3, ROS1, RPL12, RPL13A, RPL31, RPL36A, RPS24, RPS27, RPS3A, RPSA, SAA1, SEMA3C, SERPINB9, SESN1, SGCE, SGK3, SH2D3C, SH2D4A, SH3TC2, SHCBP1, SI, SKAP1, SLC17A8, SLC23A2, SLC27A2, SLC40A1, SLC44A3, SLC49A4, SLC6A20, SLC7A3, SLC9A3, SMURF2, SP100, SPEG, SRGAP2, SRGAP3, ST7, STAB2, STK10, STK4, SUGCT, SYTL3, TBC1D4, TCEA3, TCP11L2, TGFBR2, THADA, THBS4, TIAM2, TINAG, TMPRSS13, TMPRSS2, TNC, TNFRSF10C, TNRC6A, TNS2, TPCN1, TRDMT1, TRIM47, TRMT13, TSC22D1, TTN, TTR, TUBB6, TXNDC5, UBE3C, UGT2A2, UGT2B4, UGT8, ULK2, UNC5C, USP3, UTRN, UVRAG, VAT1, VPREB1, YIPF5, ZC3H3, ZDHHC17, ZNF268, ZNF33B, ZNF37A, ZNF521
Column: 41598_2018_27019_MOESM7_ESM.xlsx-Suppl_Table_6_DE_IPPvsMLN-Unnamed_5
Caption: package (Table 3). The complete lists of DE genes is available in Supplementary Tables **S6**  Supplementary Table S6

Genes (18): ASAH2, CSTA, ENPP7, FADS3, FAM81A, FBN3, GATA4, IGLL1, LEF1, MYO1E, NMRK2, OVGP1, PAPSS2, SLC10A2, SPP1, SYT6, TRERF1, TSPAN1
Column: 41598_2018_27019_MOESM11_ESM.xlsx-Feuille1-Unnamed_1
Caption: genes were assembled by IPA in various networks related to lipid metabolism (Supplementary Table **S10**)  Supplementary Table S10

Genes (248): ABCA13, ABCC4, ABCC5, ABCG2, ACTL7B, ACTN1, ADCY9, ADGRE2, ADGRE3, ALDH1A2, ALDOB, ALS2CL, ANXA6, ARHGAP10, ARHGEF28, ARHGEF6, ARSB, ATP10B, ATP1A1, ATP2A2, ATP5PD, ATP6V1G1, ATRIP, BTN1A1, C16orf96, C4BPA, C6, C6orf132, CAPN13, CD81, CDKN3, CIITA, CLEC1B, COBL, COL1A1, COL6A6, COQ8B, CPM, CRACD, CRYM, CS, CSF1R, CSF2RA, CUBN, CYP2C18, CYP2J2, CYP3A4, CYP4F3, DENND3, DENND5B, DGKB, DGKG, DIS3, DNAJB6, DNASE1L3, DNMT3A, DOCK2, DOCK7, DTNA, DYNC2H1, EGF, EHHADH, EIF2AK4, ENPP3, EPB41, EPB41L4B, EPB41L5, ERN2, ERVV-2, FFAR2, FGFR2, FHIP1A, FLI1, FNBP4, FOSL2, FOXP1, FYB2, GALNT6, GRAMD1B, GRHPR, GSTP1, GUCY1B1, GUCY2C, HACD1, HEG1, HHIP, HK1, HLA-A, HMGB3, HSPG2, ID3, IDH3B, IPCEF1, IQGAP2, ITGA6, ITGAE, KBTBD8, KCNAB2, KDM2B, KDM5A, KDM5B, KDM6B, KLF5, KLHL5, LIMA1, LNX1, LONP2, LRP1, LRP2, LY75-CD302, MALRD1, MARVELD2, MBD5, MCTP2, MEAF6, MEGF11, MFF, MGA, MGST2, MNMIP1, MOXD1, MRC1, MRTFB, MTMR9, MTUS1, MUC2, MXI1, MYH11, MYH14, MYL12B, MYO1A, MYO5B, NGEF, NLRP1, NRG1, OBSCN, OGN, PAK6, PARD3, PARP4, PATJ, PCDHGA5, PCSK6, PDE4D, PDGFRA, PDZD7, PHF21A, PIP5K1B, PLCB2, PLEKHA5, PNISR, PNKD, PPARA, PPP2R3A, PRKACB, PRKCB, PRKCH, PRKD1, PRSS1, PRSS3, PRTG, PTK2, PTMS, PTPRC, PTPRD, PTPRF, PTPRS, R3HDM2, RASAL3, RASEF, RDH10, RGS3, ROBO3, ROS1, RPL12, RPL13A, RPS27, RPS3A, RPSA, SAA1, SCLT1, SCML4, SEMA3C, SERPINB9, SGK3, SH2D3C, SH2D4A, SI, SIPA1L2, SKAP1, SLC23A2, SLC27A2, SLC39A11, SLC40A1, SLC44A3, SLC49A4, SLC6A20, SLC7A3, SLC9A3, SMURF2, SP100, SPEG, SRGAP2, SRGAP3, ST3GAL5, ST7, STAB2, STK10, STK4, SUGCT, SYTL3, TADA2A, TBC1D4, TCEA3, TCP11L2, TEP1, TGFBR2, THBS4, THNSL2, TIAM2, TINAG, TMPRSS13, TMPRSS2, TNC, TNRC6A, TNS1, TNS2, TPCN1, TRDMT1, TRIM47, TRIO, TSC22D1, TTN, TTR, TUBB6, UGT2A2, UGT2B4, UGT8, UNC5C, USP32, UTRN, VAT1, VPREB1, ZC3H3, ZEB1, ZNF268, ZNF37A, ZNF521
Column: 41598_2018_27019_MOESM8_ESM.xlsx-diffexpr_genes_PPJvsGM-Unnamed_5
Caption: Supplementary Table S7

Genes (27): ACADSB, ADCY7, AICDA, AKR1C2, APOB, BAD, BCL2L1, BDKRB1, BLNK, C2, C3, CAT, CCL19, CCNB2, CCND2, CCR10, CD1B, CD1D, CD247, CD28, CD3D, CDK2, CES1, CTSL, CYP1A1, DUSP10, FES
Column: 41598_2018_27019_MOESM10_ESM.xlsx-Feuille1-Unnamed_1
Caption: database25, where each of these pathways contained more than ten DE genes (Supplementary Table **S9**)  Supplementary Table S9

Genes (33): ACSL3, ADRA2A, AHR, AIRE, ANGPT2, ATP1B3, BAD, BCL2L1, BCL6, C3, CARD14, CCL17, CCL20, CCNB2, CCND2, CCR5, CCR9, CD1D, CD1E, CD226, CD3D, CD3E, CDK2, CDK6, CDKN1A, CHRNB1, CUBN, CYP1A1, CYP1B1, DUSP4, FYN, GNB5, GSTA3
Column: 41598_2018_27019_MOESM10_ESM.xlsx-Feuille1-Unnamed_2
Caption: database25, where each of these pathways contained more than ten DE genes (Supplementary Table **S9**)  Supplementary Table S9

Genes (33): ACSM5, AIPL1, ATP1B3, BAD, BCL2L1, BLNK, BUB1B, C4B, CCL19, CCL21, CCND2, CCR5, CD1E, CD2, CD28, CD3E, CD3G, CDC20, CDK6, CDKN1A, CNR2, CREB3L1, CRLF2, CYP1B1, CYP2B6, DUSP6, FGF14, FGF19, FOLH1, GSTA5, ITGA2, ITPR1, PLCG1
Column: 41598_2018_27019_MOESM10_ESM.xlsx-Feuille1-Unnamed_3
Caption: database25, where each of these pathways contained more than ten DE genes (Supplementary Table **S9**)  Supplementary Table S9

Genes (35): ACSS1, ATP2A3, BDKRB1, C4BPA, CCL20, CCL21, CCL22, CCNB2, CCND2, CCNG2, CCR7, CD38, CD3D, CD3G, CD4, CD40LG, CDC20, CDC45, CDK2, CDKN1A, CLDN10, CREB3L1, CREB3L2, CSF2RB, CYP1B1, CYP2C18, CYP2D6, E2F1, F2RL1, FGF19, FYB1, GSTM1, ITGA4, MEF2B, PLXNB1
Column: 41598_2018_27019_MOESM10_ESM.xlsx-Feuille1-Unnamed_4
Caption: database25, where each of these pathways contained more than ten DE genes (Supplementary Table **S9**)  Supplementary Table S9

Genes (37): ADA, BAD, C4BPB, CCL21, CCND2, CCR10, CD3D, CD3E, CD4, CD40LG, CDC6, CDK2, CDK6, CDKN1A, CIITA, CLDN15, CREB3L1, CREB3L2, CREB3L3, CXCL2, DLL1, DNMT3A, E2F1, EPHX1, FLT3, FYB1, GABRA4, GADD45G, GHR, GNB5, GSTM3, HLA-DQB1, ID1, ITGA8, MYL4, PLXNC1, RBP2
Column: 41598_2018_27019_MOESM10_ESM.xlsx-Feuille1-Unnamed_5
Caption: database25, where each of these pathways contained more than ten DE genes (Supplementary Table **S9**)  Supplementary Table S9

Genes (36): ADH1A, C9, CCL22, CCR5, CD3D, CD3E, CD4, CD40LG, CD6, CDK2, CDK6, CDKN1A, CDKN2C, CREB3L1, CREB3L2, CREB3L3, CXCL2, E2F1, FOXM1, FOXP3, GADD45G, GATA3, GATA4, GCG, GHR, GSTA3, GSTO1, HLA-DQB1, ICOS, ID1, IFNGR1, ITGB7, LAT, PDE3B, RND1, SCARB1
Column: 41598_2018_27019_MOESM10_ESM.xlsx-Feuille1-Unnamed_6
Caption: database25, where each of these pathways contained more than ten DE genes (Supplementary Table **S9**)  Supplementary Table S9

Genes (37): AGPAT3, CCR10, CCR7, CD3E, CD3G, CD40LG, CD8A, CDK6, CDKN1A, CR1, CREB3L1, CREB3L2, CREB3L3, DOK1, DUSP6, E2F1, EZH2, GADD45G, GATA3, GCK, GHRL, GNB5, GPR156, GSTA5, HLA-DQB1, HSPA2, IL12B, ITGA4, LAMA3, LAT, LCP2, MAP3K5, PGF, PIK3R5, ROBO1, RRM2, SLC19A2
Column: 41598_2018_27019_MOESM10_ESM.xlsx-Feuille1-Unnamed_7
Caption: database25, where each of these pathways contained more than ten DE genes (Supplementary Table **S9**)  Supplementary Table S9

Genes (40): AHCYL2, CCR5, CCR9, CD3G, CD4, CD8A, CD8B, CDKN1A, CDKN2C, CKS1B, CREB3L1, CREB3L2, CREB3L3, E2F1, FLT3, FOXP1, FYN, GATA4, GIP, GSTM1, HCK, HLA-DQB1, HOMER2, HRH2, HSPG2, IFNGR1, IL1RAP, IL21, ITGB7, LBP, LCP2, MPP4, NFATC1, NFE2L2, PGF, PLA1A, PLAT, ROBO3, SLC19A3, UGT1A9
Column: 41598_2018_27019_MOESM10_ESM.xlsx-Feuille1-Unnamed_8
Caption: database25, where each of these pathways contained more than ten DE genes (Supplementary Table **S9**)  Supplementary Table S9

Genes (40): AKR1B1, CCR7, CD27, CD5, CD8B, CDC20, CDKN2C, CLDN10, CREB3L1, CREB3L2, CREB3L3, CSF2RB, CTLA4, GATA4, GLS, GSTM3, HIPK3, HOXA9, HSPA2, IFNGR1, IL12B, IL2RA, IL7R, ITGA2, MAP3K5, MYC, MYH11, NMUR1, PDE3B, PDX1, PGF, PIGR, PLAT, PLCG1, PLIN1, PROCR, SEMA4D, SLC23A1, SPP1, UGT2A3
Column: 41598_2018_27019_MOESM10_ESM.xlsx-Feuille1-Unnamed_9
Caption: database25, where each of these pathways contained more than ten DE genes (Supplementary Table **S9**)  Supplementary Table S9

Genes (41): ALDH1A2, CCR9, CD40LG, CD8A, CDKN1A, CIITA, CLDN15, CREB3L2, CREB3L3, DLL1, E2F1, FGF14, FYN, GSTO1, IFNGR1, IL1RAP, IL2RA, IL2RB, IL6ST, ITGA4, ITPR1, LAMA3, MAPT, MYC, NFATC1, NLK, PLCG1, PPARA, PROS1, PRSS3, RAPGEF2, RAPGEF4, RAPGEF5, SERPINE1, SLC46A1, SRGAP3, THBD, THBS4, TNFRSF11A, TNFRSF17, UPB1
Column: 41598_2018_27019_MOESM10_ESM.xlsx-Feuille1-Unnamed_10
Caption: database25, where each of these pathways contained more than ten DE genes (Supplementary Table **S9**)  Supplementary Table S9

Genes (43): ALDH5A1, CD70, CD8B, CDKN2C, CREB3L3, CTLA4, CXCL10, E2F1, FGF19, GADD45G, GRAP2, ICOS, IL12B, IL21, IL2RB, IL6ST, ITGA8, ITGB7, ITPR1, KYAT1, LEF1, MEF2B, MYC, NOTCH4, PIK3R5, PLK3, PTGER4, RAPGEF2, RAPGEF4, RASA3, RIMS2, SERPINE1, SLC52A3, SPP1, SSH2, STAT4, TIAM1, TNFSF11, TNFSF13B, TNN, TXN, UGT1A9, UPP2
Column: 41598_2018_27019_MOESM10_ESM.xlsx-Feuille1-Unnamed_11
Caption: database25, where each of these pathways contained more than ten DE genes (Supplementary Table **S9**)  Supplementary Table S9

Genes (28): ALDOC, CLCF1, CR1, CXCL16, CYP11A1, E2F1, FGF19, GHR, HLA-DQB1, ICOS, IGLL1, IL2RA, IL7R, ITGB7, JAK3, LMO2, MYC, NFATC1, PIM1, RAPGEF4, RAPGEF5, RASA4, S1PR1, SERPING1, TIAM1, TNFSF13B, UGT1A9, UGT2A3
Column: 41598_2018_27019_MOESM10_ESM.xlsx-Feuille1-Unnamed_12
Caption: database25, where each of these pathways contained more than ten DE genes (Supplementary Table **S9**)  Supplementary Table S9

Genes (32): ALOX15, CRLF2, CXCL2, E2F1, FCER2, FLT3, GNB5, HLA-DQB1, ICOS, IL2RB, IL7R, ITK, JAK3, LAMA3, LAT, MMP3, NFATC1, NFE2L2, NLK, PDE3B, PLCG1, RAPGEF5, RASAL1, RASGRP3, S1PR5, SERPINE1, SETD7, TFDP2, THBD, TUBA8, UGT2A3, ZAP70
Column: 41598_2018_27019_MOESM10_ESM.xlsx-Feuille1-Unnamed_13
Caption: database25, where each of these pathways contained more than ten DE genes (Supplementary Table **S9**)  Supplementary Table S9

Genes (24): ALOX5, CSF2RB, CXCL9, FLT3, GADD45G, IL2RA, IL6ST, ITGA4, ITPR1, JAK3, LAT, MYC, NFATC1, NOTCH4, PGF, PIK3R5, PLCG1, RASGRP3, RGS14, SLC25A4, STMN1, VIPR1, WEE1, YBX3
Column: 41598_2018_27019_MOESM10_ESM.xlsx-Feuille1-Unnamed_14
Caption: database25, where each of these pathways contained more than ten DE genes (Supplementary Table **S9**)  Supplementary Table S9

Genes (24): ASS1, CXCL10, CXCR3, GNB5, HLA-DQB1, IL2RB, ITGA8, JAK3, LCP2, LEF1, PIM1, PLAT, PLCG1, PTGER4, PTPRR, RGS14, SH2D1A, SIPA1L1, SLC25A4, TCF7, TIAM1, TNN, TRAF3IP2, UNG
Column: 41598_2018_27019_MOESM10_ESM.xlsx-Feuille1-Unnamed_15
Caption: database25, where each of these pathways contained more than ten DE genes (Supplementary Table **S9**)  Supplementary Table S9

Genes (20): B3GNT5, CXCL16, FGR, GSTA3, IL2RA, IL7R, ITGB7, JAK3, LAT, NFATC1, PREX1, RAPGEF2, RUNX1T1, SCARB1, SIPA1L1, SIPA1L2, SLAMF1, SPP1, STAT4, ZAP70
Column: 41598_2018_27019_MOESM10_ESM.xlsx-Feuille1-Unnamed_16
Caption: database25, where each of these pathways contained more than ten DE genes (Supplementary Table **S9**)  Supplementary Table S9

Genes (17): B4GALT3, CXCL2, GNB5, GSTM1, IL7R, ITGA2, MYC, NFATC1, PLCG1, RASGRP3, RUNX2, SELL, SIPA1L2, SKAP1, TBX21, TCF7, TLR7
Column: 41598_2018_27019_MOESM10_ESM.xlsx-Feuille1-Unnamed_17
Caption: database25, where each of these pathways contained more than ten DE genes (Supplementary Table **S9**)  Supplementary Table S9

Genes (15): BCO1, CXCL9, GSTM3, HCK, ITGA2, ITGA4, NFATC1, PLCG1, RXRG, SKAP1, STMN1, TEC, THBS4, TIAM1, ZAP70
Column: 41598_2018_27019_MOESM10_ESM.xlsx-Feuille1-Unnamed_18
Caption: database25, where each of these pathways contained more than ten DE genes (Supplementary Table **S9**)  Supplementary Table S9

Genes (12): BDH2, CXCR3, GSTO1, ITGA4, ITGA8, ITK, POLD1, RORC, SIX4, TIAM1, TNN, ZAP70
Column: 41598_2018_27019_MOESM10_ESM.xlsx-Feuille1-Unnamed_19
Caption: database25, where each of these pathways contained more than ten DE genes (Supplementary Table **S9**)  Supplementary Table S9

Genes (8): BPNT1, EDA, IFNGR1, ITGB7, JAK3, POLD2, RXRG, TCF3
Column: 41598_2018_27019_MOESM10_ESM.xlsx-Feuille1-Unnamed_20
Caption: database25, where each of these pathways contained more than ten DE genes (Supplementary Table **S9**)  Supplementary Table S9

Genes (7): CD38, FLT3, IL12B, JAK3, PREX1, SLC25A4, TBX21
Column: 41598_2018_27019_MOESM10_ESM.xlsx-Feuille1-Unnamed_21
Caption: database25, where each of these pathways contained more than ten DE genes (Supplementary Table **S9**)  Supplementary Table S9

Genes (7): CDA, GHR, IL2RA, LAMA3, TCF3, TIAM1, ZAP70
Column: 41598_2018_27019_MOESM10_ESM.xlsx-Feuille1-Unnamed_22
Caption: database25, where each of these pathways contained more than ten DE genes (Supplementary Table **S9**)  Supplementary Table S9

Genes (5): CES1, IFNGR1, IL2RB, MYC, XCL1
Column: 41598_2018_27019_MOESM10_ESM.xlsx-Feuille1-Unnamed_23
Caption: database25, where each of these pathways contained more than ten DE genes (Supplementary Table **S9**)  Supplementary Table S9

Genes (340): A4GNT, AANAT, ABCB4, ABHD12B, ABI3BP, ACSBG1, ACSM3, ACSM4, ADAM11, ADAT1, ADGRA2, ADORA1, ADRA1D, AGBL3, AGR2, AKAP5, ALOX12, AMZ1, ANGPTL6, ANKAR, APC2, APOM, ARSL, ART3, ASAP2, ATP10B, ATP2A1, ATP6V1G1, AUNIP, B3GAT2, BACE1, BEST4, BMP6, BRICD5, C11orf42, C19orf67, C1orf167, C22orf15, C2CD2, C2CD4D, CA5B, CACNA1E, CACNA1F, CAPN12, CAPS, CARF, CATSPERH, CC2D2A, CCDC146, CCDC38, CCDC39, CCDC73, CCDC87, CCL23, CCN6, CCNI2, CDKL3, CDKN2B, CELA2A, CELF3, CELF5, CERKL, CFAP276, CFAP73, CFB, CGREF1, CHAD, CHN1, CIBAR1, CIMAP2, CIMIP2A, CIMIP2B, CLCN1, CLCN2, CLEC12B, COCH, COL9A2, CP, CRB3, CRIM1, CRYAB, CXCL17, CYP1A2, CYP21A2, CYP2F1, CYSRT1, DCAF10, DCDC2B, DCST2, DNAAF8, DNAH11, DNAJB13, DNHD1, DPPA5, DRC12, DSCC1, DUOXA1, DYNLT4, E2F5, EFCAB10, EFEMP2, ELANE, EML5, ENDOG, ENTPD8, EPB42, EPHX1, ERMAP, EVPL, F10, FAM161B, FBXL16, FBXO24, FBXO40, FBXW8, FCAR, FCGR1A, FER1L5, FITM1, FKBP14, FLNC, FNDC9, FOSL1, FREY1, FRMD5, FSD2, GAL3ST4, GAPDHS, GCNT7, GDAP1L1, GFM2, GJA9, GJB7, GLIS2, GLTPD2, GNMT, GNRHR, GPC2, GPER1, GPLD1, GPR75, GPX2, GRIA4, GRIN3A, GRIN3B, GSDME, GTSF1L, GUF1, H2BC26, HAGHL, HAS1, HEATR9, HHATL, HNF1A, HP, HPX, HTR2B, IHO1, IL17D, IL17RB, IL23R, ITM2A, JPH3, KANSL1L, KCNAB3, KCNIP4, KCNRG, KL, KLB, KLRF1, LCA5L, LCTL, LMOD3, LMTK1, LNX1, LRIG1, LRRC19, LRRC27, LRRC34, LRRC74B, LRRN4, LSMEM2, LY6G5C, LYPD1, MAMSTR, MAP3K15, MARCHF10, MED29, MEIOC, MEST, METTL25, MLNR, MOG, MS4A7, MUSK, MYBPHL, MYH14, MYH15, MYL5, MYL7, NAGS, NEURL2, NFE2L3, NLRP6, NOL3, NOS3, NOX1, NR1I3, NUTM1, NWD2, OMG, OSMR, OTUD7A, PAPSS2, PAX9, PDE8B, PDZK1, PGLYRP1, PHKG1, PHYHIPL, PKN3, PLEK2, PLEKHG6, PMCH, POP1, PP2D1, PPEF2, PPL, PROX2, PRSS12, PSPN, PTPRN, QRICH2, R3HDML, RAB33A, RASAL1, RASD1, RASIP1, RDH12, RELL1, RELL2, RGS17, RHAG, RIBC1, RNF151, RUNDC3B, RXFP4, SBK2, SCN4A, SCN8A, SCRT1, SCUBE1, SDR39U1, SERPINC1, SHE, SHISAL2B, SLC12A1, SLC13A4, SLC13A5, SLC16A12, SLC24A5, SLC25A21, SLC25A35, SLC25A47, SLC35G2, SLC38A1, SLC51B, SLC6A12, SLC6A20, SLC6A4, SMARCD3, SMPD3, SPACA4, SPTB, SRRD, STAR, STON2, STRA8, SUV39H1, SV2A, SYCE1L, SYCE2, SYCP3, SYDE1, SYT6, TAS2R40, TECTB, TEKTIP1, TFAP2C, TLCD3A, TLCD3B, TLX2, TMEM218, TMEM220, TMEM252, TMEM255A, TMEM79, TMEM95, TMPRSS9, TNFRSF18, TNFRSF19, TNNC2, TOMM20L, TOP6BL, TRIM15, TRIM17, TRIM59, TRIP6, TRPV6, TSKS, TSNAXIP1, TSPAN4, TSSK3, TSSK6, TTC28, TTPA, TUBB1, TYW5, UMODL1, UNC45B, URAD, USP50, USP51, USP54, VASN, VIL1, VMO1, VSNL1, VSTM5, WDR38, WNT2B, WNT8B, YPEL1, ZACN, ZFP92, ZMYND15, ZNF385C, ZNF829, ZP2, ZSCAN10
Column: 41598_2018_27019_MOESM6_ESM.xlsx-list_genes_antisens_only-Unnamed_1
Caption: level for 598 non-expressed genes in our dataset (see full list in Supplementary Table **S5**)  Supplementary Table S5

Genes (447): A4GNT, AANAT, ABCB4, ABHD12B, ABI3BP, ACOT12, ACR, ACSBG1, ACSM3, ACSM4, ADAM11, ADAT1, ADGRA2, ADORA1, ADORA2B, ADRA1D, AGBL3, AGR2, AHNAK2, AKAP5, ALK, ALOX12, AMZ1, ANGPTL6, ANKAR, ANKRD33B, APC2, APOM, ARHGAP44, ARHGEF33, ARHGEF38, ARSL, ART3, ASAP2, ATP10B, ATP2A1, ATP4A, ATP6V1G1, AUNIP, B3GAT2, BACE1, BEST4, BMP6, BRCA2, BRICD5, C11orf42, C19orf67, C1QTNF9B, C1orf167, C22orf15, C22orf23, C2CD2, C2CD4A, C2CD4D, C3orf52, CA5B, CACNA1E, CALML5, CAPN12, CAPS, CARF, CATSPERH, CC2D2A, CCDC146, CCDC152, CCDC157, CCDC38, CCDC39, CCDC73, CCDC87, CCL23, CCN6, CCNI2, CD68, CDHR3, CDKL3, CDKN2B, CELA2A, CELF3, CELF5, CERKL, CFAP157, CFAP276, CFAP73, CFB, CGREF1, CHAD, CHN1, CIBAR1, CIMAP2, CIMIP2A, CIMIP2B, CLCN1, CLCN2, CLDND2, CNTNAP1, COCH, COL27A1, COL4A3, COL9A2, COX11, CP, CPM, CRB3, CRIM1, CRYAB, CXCL17, CYB5D1, CYP1A2, CYP21A2, CYP2C18, CYP2F1, CYSRT1, DCAF10, DCDC2B, DCST2, DDX19A, DNAAF8, DNAH11, DNAH2, DNAJB13, DNHD1, DPPA5, DRC12, DSCC1, DUOXA1, DUXB, DYNLT4, E2F5, EFCAB10, EFEMP2, ELANE, ELP5, EML5, ENDOG, ENTPD8, EPB42, EPHX1, ERI2, ERMAP, ERV3-1, EVPL, F10, FAM120C, FAM161B, FARP1, FBXL16, FBXO24, FBXO40, FBXW8, FCAR, FCGR1A, FER1L5, FGF2, FITM1, FKBP14, FLNC, FNDC9, FOSL1, FREY1, FRMD5, FSD2, GABRB1, GAL3ST4, GAPDHS, GCNT7, GDAP1L1, GFM2, GJA9, GJB7, GLI1, GLIS2, GLTPD2, GNMT, GNRHR, GON4L, GPC2, GPER1, GPLD1, GPR75, GPX2, GRIA4, GRIN3A, GRIN3B, GSDME, GTSF1L, GUF1, H2BC26, HABP2, HAGHL, HAS1, HEATR9, HECW2, HHATL, HLF, HNF1A, HP, HPX, HSFX4, HSPB6, HTR2B, IFNW1, IHO1, IL17D, IL17RB, IL23R, ITM2A, JPH3, KANSL1L, KCNAB1, KCNAB3, KCNIP4, KCNRG, KL, KLB, KLRF1, LCA5L, LCTL, LGALS7B, LMOD3, LMTK1, LNX1, LOXL3, LRIG1, LRRC19, LRRC27, LRRC34, LRRC39, LRRC74B, LRRIQ3, LRRN4, LRWD1, LSMEM2, LTA4H, LY6G5C, LYPD1, MAMSTR, MAP3K15, MARCHF10, MASP2, MCC, MCPH1, MED29, MEIOC, MEST, METTL25, MGAM2, MLNR, MMRN2, MPL, MS4A7, MSTO1, MTIF3, MTUS2, MUSK, MYBPHL, MYH10, MYH14, MYH15, MYL5, MYL7, NAB2, NAGS, NAPEPLD, NEURL2, NFE2L3, NFYA, NLN, NLRP6, NOL3, NOS3, NOX1, NPHP3, NR1D1, NR1I3, NUTM1, NWD2, OMG, OPLAH, OR6C75, ORM2, OSMR, OTUD7A, PAPSS2, PAX9, PDCL, PDE8B, PDZK1, PGLYRP1, PHKG1, PHYHIPL, PKN3, PLB1, PLEK2, PLEKHG6, PMCH, POP1, PP2D1, PPEF2, PPFIA2, PPL, PROSER1, PROX2, PRSS12, PRSS8, PSMD10, PSPN, PTPRN, QRICH2, R3HDML, RAB33A, RASAL1, RASD1, RASIP1, RDH12, RELL1, RELL2, RGS17, RHAG, RIBC1, RMC1, RNF151, RSPH4A, RUNDC3B, RXFP4, SAMD11, SAMD15, SBK2, SCN4A, SCN8A, SCRT1, SCTR, SCUBE1, SCUBE3, SDR39U1, SERPINC1, SHE, SHISAL2B, SLC12A1, SLC13A2, SLC13A4, SLC13A5, SLC16A11, SLC16A12, SLC16A4, SLC24A5, SLC25A21, SLC25A35, SLC25A47, SLC26A1, SLC35G2, SLC38A1, SLC3A1, SLC4A9, SLC51B, SLC5A10, SLC5A2, SLC6A12, SLC6A20, SLC6A4, SLC6A7, SLC6A8, SMARCD3, SMPD3, SPACA4, SPDYA, SPIDR, SPON1, SPTB, SRP14, SRRD, STAR, STON2, STRA8, SUV39H1, SV2A, SYCE1L, SYCE2, SYCP3, SYDE1, SYT6, TAS2R40, TECTB, TEKTIP1, TFAP2C, TIAM2, TLCD3A, TLCD3B, TLDC2, TLX2, TMED6, TMEM150A, TMEM191C, TMEM218, TMEM220, TMEM252, TMEM255A, TMEM79, TMEM95, TMPRSS9, TNFRSF19, TNIP3, TNNC2, TOMM20L, TOP6BL, TPTE2, TRIM15, TRIM17, TRIM59, TRIP6, TRPV6, TSKS, TSNAXIP1, TSPAN4, TSSK3, TSSK6, TTC28, TTPA, TUBB1, TVP23A, TYW5, UMODL1, UNC45B, URAD, USP35, USP50, USP51, USP54, VASN, VIL1, VMO1, VSNL1, VSTM5, WDR38, WFIKKN1, WNT2B, WNT8B, XPNPEP3, YPEL1, ZACN, ZFP92, ZMIZ2, ZMYND15, ZNF385C, ZNF829, ZP2, ZSCAN10
Column: 41598_2018_27019_MOESM6_ESM.xlsx-list_genes_antisens_only-Unnamed_2
Caption: level for 598 non-expressed genes in our dataset (see full list in Supplementary Table **S5**)  Supplementary Table S5

Genes (779): ABAT, ABCA1, ABCB1, ABCB10, ABCB6, ABCD1, ABCG2, ACADSB, ACCS, ACE, ACSL3, ACSM5, ACSS1, ADA, ADAP2, ADARB2, ADCY4, ADGRE1, ADGRF1, ADGRG5, ADGRG6, ADRA2A, AFF2, AHCYL2, AHR, AICDA, AIF1, AIPL1, AIRE, AKR1B1, ALDH5A1, ALDOC, ALOX15, ALOX5, ALS2, AMN, AMOT, ANG, ANGPT2, ANKRD55, ANXA13, APOA4, APOC3, AQP10, AQP11, ARHGAP31, ARHGEF3, ARID5A, ARL11, ASPM, ASS1, ATCAY, ATP10B, ATP10D, ATRN, AURKB, B3GNT5, B4GALT3, BAD, BATF, BCL11B, BCL2L1, BDKRB1, BIN1, BLNK, BLTP3B, BPI, BPNT1, BRD3, C17orf78, C1orf162, C2, C2CD2, C4A, C4BPA, C4BPB, C9, CA1, CA12, CA7, CABLES2, CAND2, CAPN5, CARD14, CASP6, CASQ1, CASS4, CAT, CBX2, CCDC181, CCK, CCL17, CCL19, CCL20, CCL21, CCL22, CCNB2, CCNG2, CCR10, CCR5, CCR7, CCR9, CD1D, CD1E, CD2, CD200, CD247, CD27, CD28, CD300LF, CD302, CD38, CD3D, CD3E, CD3G, CD4, CD40LG, CD5, CD6, CD70, CD79B, CD8A, CD8B, CDA, CDC20, CDC45, CDC6, CDCA3, CDCA7, CDH7, CDHR1, CDK2, CDKN2C, CDT1, CEP78, CFAP20DC, CFB, CHI3L1, CHIA, CHN2, CHRNB1, CHST12, CHST13, CHST15, CHTF18, CIITA, CKAP2, CKAP2L, CKM, CKS1B, CLCF1, CLCN1, CLCN4, CLDN10, CLDN15, CLEC12A, CLEC4G, CLINT1, CLMB, CLVS2, CMAS, CMKLR2, CNDP1, CNNM1, CNR2, COMMD4, CPE, CPNE8, CPO, CR1, CREB3L1, CREB3L2, CREB3L3, CRELD2, CRLF2, CRTAM, CSF2RB, CTH, CTLA4, CTSL, CTSW, CXCL10, CXCL16, CXCL9, CXCR3, CYP11A1, CYP1A1, CYP26B1, CYP2B6, CYP2W1, CYSRT1, CYSTM1, CYTIP, DAPL1, DCTD, DDC, DEGS1, DEGS2, DENND2D, DEPDC5, DES, DHRS1, DHRS4, DLGAP5, DLL1, DMBT1, DNAH1, DNMT3A, DOCK9, DOK1, DPEP1, DRC10, DTX1, DUSP10, DUSP4, DUSP6, DYNLT3, DYRK4, E2F1, E2F8, EBF4, EDA, EEIG2, EHD3, ELK3, ENC1, ENPP2, ENPP3, ENPP5, ENPP7, EOGT, EPHB6, EPHX1, EPS8L1, ERMP1, EVI2B, EZH2, F2RL1, FABP1, FABP2, FABP6, FADS3, FAM162B, FAM171B, FAM43B, FAM81A, FAXDC2, FBXL4, FBXO48, FCER1A, FCER2, FCRL6, FCRLB, FES, FGD6, FGF19, FGFBP1, FGR, FIRRM, FKBP11, FLT3, FLVCR1, FMNL2, FMO3, FOXM1, FOXP3, FXYD5, FYB1, FYN, G2E3, GABRA4, GADD45G, GAL3ST3, GALC, GALM, GALNT12, GATA3, GATA4, GATM, GCA, GCG, GCK, GCKR, GCLC, GCNT2, GCNT4, GCSAM, GFI1B, GFRA3, GHR, GHRL, GIMAP8, GLS, GLTPD2, GLYCTK, GMNN, GNA15, GNB5, GPAT3, GPD1L, GPR155, GPR156, GPR15LG, GPR162, GPR174, GPR183, GPR34, GPR65, GPR82, GPRIN3, GPX2, GPX3, GRAP2, GRB7, GSDME, GSE1, GSTM3, GSTO1, GZMM, H1-5, HAP1, HEG1, HELLS, HEMGN, HINT3, HIPK3, HJURP, HMGB2, HOMER2, HOXA2, HOXA3, HOXA4, HOXA5, HOXA6, HOXA7, HOXB6, HOXB7, HOXB8, HOXB9, HOXC4, HOXD3, HOXD4, HOXD9, HRH2, HSD11B2, HSD17B6, HSPA2, ICOS, ID1, IDO1, IFITM1, IFNGR1, IGF2R, IGFBP4, IL12B, IL1RAP, IL21, IL2RA, IL4I1, IL6ST, IL7R, INPP4B, INPP5F, IRF5, ITGA2, ITGA4, ITGA8, ITGB7, ITM2C, ITPK1, JAK3, JAML, JCHAIN, JHY, KAZN, KCNA3, KCNC3, KCNE3, KCNH6, KCNIP4, KCP, KDSR, KIF18A, KIF18B, KIF22, KIF2C, KIF5C, KLF4, KLHL24, KLHL6, KLRG1, KYAT1, KYNU, LACTB, LARP1, LAT, LBP, LCP2, LDLRAP1, LEF1, LIG1, LIN7A, LIX1, LMAN1, LMO2, LMO3, LMO4, LPCAT3, LRP11, LRRC10B, LRRC19, LRRC75A, LRRC8C, LST1, LTBP2, LYPD8, LYZ, MAFF, MAP3K15, MAPK4, MAPT, MATN4, MCOLN2, MDFI, MED25, MEF2B, MEGF9, MEP1A, METTL21A, MGAT5, MIER3, MISP, MLC1, MLN, MMP1, MMP11, MMP25, MMP3, MPP2, MPP4, MRNIP, MSC, MSI1, MSMO1, MTMR7, MTR, MUC20, MXD3, MYBPH, MYC, MYL4, MYO1E, MYO1F, NAALADL1, NANOS1, NAPB, NCCRP1, NEIL3, NEK1, NEU3, NFE2L2, NFKBID, NIBAN1, NIPAL4, NMRK2, NOTCH4, NPAS1, NPC1, NPW, NR0B2, NR1H4, NR1I3, NR3C2, NRROS, NSUN5, NT5DC2, NTS, NUF2, NUGGC, OSBPL10, OSTC, OVGP1, PACSIN1, PADI2, PAPSS2, PAQR5, PAQR7, PARP15, PAX9, PBK, PCDH15, PCSK4, PDIA5, PDK4, PDX1, PEAK3, PFKFB1, PFKFB3, PGF, PHACTR3, PHOSPHO1, PIGR, PIK3AP1, PIK3R5, PIM1, PIMREG, PIP4K2A, PLA1A, PLAT, PLCG1, PLEKHG3, PLK3, PLSCR4, PLXNC1, PLXND1, PMF1, PMFBP1, PNP, POF1B, POLD1, POLD2, PPP1R15A, PPP1R16B, PPP1R26, PPP1R3F, PRAG1, PRDM16, PRDX4, PRKCH, PRMT2IP, PROCR, PTER, PTGER4, PTGES, PTPRE, PTPRJ, PTPRR, PVRIG, PYGM, PYY, RAB27A, RAB27B, RAB37, RAD54L, RAP1GDS1, RAPGEF2, RAPGEF4, RAPGEF5, RASA3, RASAL1, RASGEF1B, RASGRP3, RAVER2, RBMS1, RBP2, RCN2, REEP2, REEP6, RETREG1, REXO5, RFESD, RGL3, RGS14, RGS18, RHEX, RIMBP2, RINL, RIPK3, RITA1, RMI2, RND1, RNF125, RNF128, RNF144A, RNF149, RNF183, RNF207, RORC, ROS1, RRM2, RUNDC3B, RUNX1T1, RXRG, S100G, S1PR1, S1PR5, SATB2, SCAMP5, SCARB1, SCIMP, SCN2B, SDK2, SDSL, SELL, SEMA4D, SEPTIN3, SERPINB9, SERPINE1, SERPING1, SERPINI1, SETD1B, SETD7, SFTPD, SGPL1, SH2D1A, SH3BP2, SHROOM1, SIDT2, SIPA1L1, SIPA1L2, SIX4, SKAP1, SLAMF1, SLAMF7, SLAMF8, SLC10A2, SLC13A1, SLC14A1, SLC16A6, SLC19A2, SLC19A3, SLC1A1, SLC22A3, SLC23A1, SLC24A4, SLC25A4, SLC36A1, SLC38A6, SLC45A4, SLC46A1, SLC4A3, SLC51A, SLC52A3, SLC5A12, SLC5A9, SLC60A2, SLC6A14, SLC7A3, SLC7A8, SLC9A7, SLCO3A1, SLFNL1, SMLR1, SNX31, SPAG5, SPINK1, SPN, SPP1, SPTBN5, SPTLC3, SQLE, SRGN, SSH2, SSX2IP, ST3GAL4, ST6GAL1, ST6GALNAC1, STAC2, STAP1, STARD5, STAT4, STMN1, STX7, STYK1, SULT1B1, SULT1C4, SUOX, SYT12, SYT2, SYT6, TAF4B, TAF6L, TAS1R1, TAS1R3, TBX21, TCF3, TCF7, TCN1, TDRD1, TEAD4, TEC, TENT5B, TENT5C, TESPA1, TET3, TFDP2, TFEC, TFF2, THBD, THBS4, THEMIS2, TIAM1, TIFA, TIGD3, TIMELESS, TLR7, TLR8, TLR9, TM4SF20, TM4SF5, TM7SF2, TMCO4, TMED7, TMEM204, TMEM215, TMEM229B, TMEM252, TMEM26, TMEM273, TMEM61, TMEM65, TMEM74, TMEM86B, TMIGD1, TMPRSS15, TNFRSF11A, TNFRSF17, TNFRSF4, TNFSF11, TNFSF13B, TNFSF15, TNFSF8, TNN, TPPP3, TRAF3IP2, TRAFD1, TRAT1, TRERF1, TRH, TRIM42, TROAP, TRPM6, TRPV2, TSPAN1, TSPAN13, TSPAN5, TTLL6, TWF1, TXN, UBASH3A, UBASH3B, UBE2T, UGT2A3, UHRF1, UMODL1, UNG, UPB1, UPK1B, UPK3A, UPP2, VASH1, VAT1, VDR, VEZT, VIPR1, VPREB1, VPREB3, VXN, WDR76, WDR77, WEE1, WWC2, XCL1, XKR5, XPNPEP2, XYLB, YBX3, ZAN, ZAP70, ZBTB7C, ZFR2, ZGLP1, ZNF175, ZNF366, ZNF608, ZNF618, ZP3, ZSWIM9, ZWINT
Column: 41598_2018_27019_MOESM9_ESM.xlsx-diffexpr_genes_PPIvsPPJ-Unnamed_1
Caption: 3. The complete lists of DE genes is available in Supplementary Tables S6 to **S8**  Supplementary Table S8

Paper: PMC5998120 (part 1 of 3)
